Paper: PMC9426231
Gene lists read by software from the paper's tables and supplementary files (Rummagene). Names were converted to human gene symbols, whatever the organism studied; row order is not kept.

Column: 12885_2022_10007_MOESM9_ESM.xlsx-Sheet1-Unnamed_2
Caption: Additional file 9
Genes (10): NCALD, RNF208, BCL2L12, BMPR1B, HEY2, SV2C, SERINC5, LRRC7, RGS17, HOXA9

Column: 12885_2022_10007_MOESM9_ESM.xlsx-miR_DB_More_than_90_points-Gene_Symbol
Caption: Additional file 9
Genes (313): AGTPBP1, BNC2, RB1CC1, KMT2B, ZNF367, VLDLR, GPR6, PDCD1LG2, FJX1, LASP1, PRR15, KLHL2, LDLR, S1PR1, ANO6, E2F5, ATAD2, TBC1D20, SAR1B, EPHA4, TM2D2, PPP1R3B, TBC1D9, SEMA4B, CALD1, LIMK1, ZBTB7A, ITGB8, TGFBR2, LIMA1, EGLN3, CHRM2, AKTIP, HAUS8, KIF3B, HPS5, NAPEPLD, ARID4A, FBXL5, LPGAT1, CCDC71L, BTBD10, ELK4, L3MBTL3, EGR2, MAP3K2, ZBTB4, CNOT4, NR2C2, LDLRAP1, GAB1, ELK3, TRIM36, TET3, RASL11B, ZNF652, FRMD6, ANKH, ANKRD29, ZC3H12C, SMOC1, EZH1, PGM2L1, ZBTB41, IGSF10, TRIP10, TOPORS, ZFP91, UBE2Q2, REEP3, USP31, NPAS2, ARMC8, PPP6C, EPHA5, SNTB2, XRN1, ABCA1, VANGL1, PTPN4, SLC33A1, NFAT5, AMER2, SSH2, CMTR2, PHC3, ZFYVE9, PEX5L, CEP120, OCRL, PFKP, NIN, SLAIN2, CENPQ, RUNX3, SUCO, ZXDA, RBL2, RRM2, RORC, DNAJC27, TRIP11, DAB2, TMEM168, LRP8, RASGRF2, MKRN1, RPS6KA5, ANKFY1, BCL11B, FOXJ3, NIBAN1, SLC40A1, NABP1, CMKLR1, USP3, CROT, NCOA3, U2SURP, MFSD8, ZFYVE26, TXNIP, BEST3, ARHGAP12, LRCH1, SSX2IP, ULK1, PRRG1, CEP97, AGO1, AGFG1, GNB5, DPYSL2, ACSL4, SPRED1, FSD1L, PURB, F3, KIAA0513, HEG1, SGMS1, IRF9, TMEM127, ENTREP2, BRMS1L, SEMA7A, MTMR3, MYT1L, DNAJC16, FZD3, C2CD2, TGM2, ZNF800, TIAM1, VASH2, ANKIB1, CLOCK, SERTAD2, APCDD1, SOS1, UBXN2A, MED12L, NRIP3, NKIRAS1, JPT1, ZBTB20, DENND10, GPR63, STK17B, MEX3D, SIKE1, HYCC2, HS3ST5, NEDD4L, HBP1, KCNK10, E2F1, FAT2, SALL1, ANKRD52, DDHD1, SACS, VSX1, PTHLH, TAOK3, CFL2, BMPR2, NPAT, RUFY2, RAB11FIP1, GPR137C, USP28, ETV1, NBEA, CREB1, LAMA3, SLC17A7, ANKRD33B, PTPN3, URI1, ARID4B, TET1, AAK1, TRPV6, RAB5B, PTPRD, HECTD2, CAMTA1, DPYSL5, RORA, SALL3, ZNFX1, SPOPL, CCNG2, B3GALT2, ZNF512B, RAPH1, SSH1, GXYLT1, DYNC1LI2, LRIG1, ZNF827, RGL1, BRWD1, KCNB1, ITGA4, TRAPPC14, UBE3C, NACC2, NCKAP5, GLIS3, OSTM1, CD69, SUSD6, RASD1, PAK5, RRAGD, ARHGAP1, ITPRIPL2, CSRNP3, LRRC55, PCDH15, ARHGAP26, HSPA8, MAP3K14, FGD5, EEIG1, PKD2, MKNK2, ATXN1L, WDFY3, HAS2, RAP2C, BNIP2, MASTL, CLIP4, SLITRK3, SLC24A2, REST, FYCO1, PLEKHA3, EFCAB14, NTN4, CAPRIN2, FAM219B, TNKS2, RAB22A, BBX, LAPTM4A, ADAM9, RAB11FIP5, ANKRD17, FBXO48, EIF5A2, USP46, ENPP5, EPHA7, ARHGEF11, FCHO2, SRCIN1, ATL3, KLHL28, DUSP2, CCND1, MAPRE3, DRD1, RNF128, EMSY, CTSK, FRS2, TNFRSF21, DENND5B, IQSEC2, FAM117B, RGMB, STRIP2, ZNF704, NAGK, ATG16L1, PPP1R15B, STXBP5, UEVLD, KAT2B, KMT2A, SAMD12, PDE3B, FGD4, SESN3, PRDM6, GPR137B, BTG3, KPNA2, AP2B1

Column: 12885_2022_10007_MOESM9_ESM.xlsx-miR_DB_More_than_90_points-Gene_Symbol_1
Caption: Additional file 9
Genes (240): KDR, PRDM16, RAB11FIP2, ZBTB10, ARL2BP, FOXF1, ARIH1, SLK, ZFX, RTF1, NR5A2, LHFPL6, ZBTB35, NR3C1, PUM2, PHACTR3, SEC23A, NCOA2, DPY19L1, CHRDL1, PRKACB, RAP2C, FBXO30, SLIT2, TBX18, PPP4R2, CNOT6, DNAJC3, CECR2, CAMSAP2, ANKRD44, ZFAND6, JAZF1, HDAC9, EPS8, SESN1, MGAT2, NANOS1, HOOK1, PIK3CA, FBXO33, MAP4K4, WIPF1, NEDD1, MAP4K5, FSCN1, TENT4B, MPDZ, PDS5B, CLIP1, RPS6KB1, USP25, PPP1R9B, PHF21B, ANKRD40, CDK17, HMBOX1, FSD1L, RUSC2, CEP85L, POLK, NFIA, GIT2, B3GLCT, SLC35B4, TBC1D12, MAP2, ZEB2, MOSMO, SLC1A2, TRAPPC8, YWHAG, DLC1, AP1S2, GOLGA7, FEZ2, PPM1F, RBSN, VAT1L, ARHGAP6, FAM8A1, MED13, LRP1B, PI4K2B, RIC1, SUSD5, NTF3, GPR158, JUN, MIEF1, PABIR3, CLIC4, TMOD3, PHTF2, FAM227B, PPHLN1, KCNQ3, ARL5A, PSAT1, ELAVL2, CBL, WDR82, SGIP1, CERT1, SPAG9, OTUD4, SERPINI1, FHL1, DNAJB9, GPM6A, ELMOD2, ZNF711, PTPN14, S100PBP, XKR8, AFF3, AMFR, RASSF8, CHN2, B4GAT1, HYCC2, B3GNT2, CFL2, SULF1, RNF19A, MSN, ELOC, ERRFI1, WNT16, SCAMP1, ITGA1, MAPK7, FRMD6, CSNK1G3, FOXG1, PPFIA1, MMD, RAB21, IMMP2L, GPRASP2, CCDC177, VEGFA, VLDLR, ZYG11B, IGSF10, RND3, SEMA6D, LOX, SCAI, BLCAP, MPRIP, REEP1, TMX4, KDM7A, HS2ST1, KHDRBS1, CHRM2, ARMCX5-GPRASP2, NOVA2, TMEM17, PRKG1, ATXN1, CDH20, PTPN21, NBR1, SFXN1, LRRC8A, WAPL, MCFD2, KCTD8, ZNF532, OSTM1, GABBR2, ATP11C, SYDE1, RTKN2, LBR, PMAIP1, RASA2, CDYL, FBXW7, EGLN1, IPO7, SLC6A11, ELK4, ZC3H6, STK4, CAB39, BRWD3, OCLN, PPM1E, VASH2, TBK1, HIPK3, MBNL3, ADIPOR2, RANBP9, PPP1R18, GOLGA1, MAP3K1, PTPRZ1, TOB1, THAP1, WASF3, DUSP1, JAKMIP2, RNF2, HAPSTR1, ADAMTS3, RECK, VASH1, CSMD3, PGM2L1, PKD1, PCMTD1, ZEB1, NRBP1, POGLUT2, ZFTA, TRIM33, DTNA, SYNJ1, CLASP1, CRKL, MINDY2, ELL2, TFAP2A, DNMT3B, MBOAT2, FAT3, PRTG, PPP2R5E, CCNJ, DGKH, DESI1, TCAIM, EVI5, QKI, BAP1, FN1

Column: 12885_2022_10007_MOESM9_ESM.xlsx-miR_DB_More_than_90_points-Gene_Symbol_2
Caption: Additional file 9
Genes (218): FEM1B, ACTRT3, NOVA2, MTHFD2L, MROH2A, SNX30, B4GALNT1, LRRC7, TTYH3, COL25A1, SLC1A1, MAP3K3, LMTK3, DOCK1, YIPF4, CDH20, SLC39A1, CNNM3, BRPF3, CACNA2D2, SIN3B, TBR1, AGO4, AK3, ADGRB3, SOX6, ZFP36L1, FNDC3B, ARHGEF3, PRKCE, PPM1L, ERG, SLC39A9, ANKIB1, MFAP3L, MIGA1, UBE2G1, PPP4R3A, RALGPS1, TNS3, FAM171A1, SLC16A9, NTN4, PPP3R1, NRN1, PTPMT1, GAN, NANOS1, SH3BP5, PNPLA1, CHST1, DEUP1, RNF139, PURA, CD164, ZEB1, SPIN1, ABCD1, LPP, WHR1, SLC12A6, PYGO2, LAMC1, BICRAL, JMJD1C, BRWD3, CRYGS, XKR4, MORF4L1, REV1, HOOK3, NCALD, CYRIB, DEPTOR, SLC22A5, RWDD4, CBFA2T3, LRCH2, MYRIP, RARG, UNC13C, MED1, FOXO1, PLOD2, OGT, GLE1, TAF4B, ARPC5L, ALK, ANKRD27, GBP5, PRDM16, QKI, CTTN, PIK3C2A, RASSF8, PAFAH1B1, ZFC3H1, L1CAM, ADCY6, NLGN2, ZHX1, SPAST, SPRY3, AP3S1, SERINC5, E2F5, ITPR1, SLAIN2, RAB3C, KLHL34, DOCK4, BRMS1L, MTSS1, OVOL1, SLC33A1, FOXF2, ZNF704, GALNT2, DCUN1D1, EPAS1, TARBP1, THBS2, MTOR, BNC2, APPL1, KPNB1, RAB27A, DCUN1D3, VAMP3, CADM2, PRTG, ABCA2, FRS2, PHIP, PHACTR4, CNOT6L, WIPI2, PRIMA1, PLCB4, OXSR1, SESN3, SH3KBP1, C5orf22, SNX16, ZFHX4, TCF7L2, CERS2, RELL1, RGS17, MSN, RAB8B, ATXN1, ZCCHC3, LGI1, SLF2, TMEM170B, HAS2, ADK, VAT1, CEP170B, PRKAR1A, ATXN3, MORF4L2, LRIG1, FOXO3, CTDSP1, FARP1, RGPD1, PALLD, YWHAG, PPM1F, PTGER3, EBF3, GPR22, STK17B, HBEGF, ZBTB41, RPS6KA6, PRRG3, PDE8B, MCMBP, PRRT3, GIT2, TAC1, STX5, STAG1, NEXMIF, TRIM9, OR10W1, CHST10, ZFAND5, TMEM198, PPIL1, FOXQ1, FRMD5, SDC2, KLHL7, DDAH1, TUT4, PHF20L1, EOMES, SLC12A5, VAT1L, RGS2, CACNB4, STMND1, RICTOR, CHIC1, TRIB3, SPEN, PLPPR4, SCML4, ST6GALNAC3, ARHGAP6, PHYHIPL, RAPGEF4, EPHA3

Column: 12885_2022_10007_MOESM9_ESM.xlsx-miR_DB_More_than_90_points-Gene_Symbol_3
Caption: Additional file 9
Genes (285): ADGRL2, COL25A1, ZC3H15, KCTD2, TAF15, KIAA1217, GIT2, IGSF3, BRPF3, EPAS1, MEF2C, SLC2A3, L1CAM, PHYHIPL, PIK3AP1, N4BP1, SH3BGRL, LMTK1, SAMTOR, INO80D, PRKACB, CCNY, KLF13, SETD9, SNAI2, SLC2A14, APC, MYRIP, TNS1, TMEM47, TECTB, ABHD13, DOCK4, STAG1, LRP3, ADRA2C, PALLD, RELL1, RARG, CEP170B, MSH4, OSBPL10, QKI, XPR1, WIPI2, ANKRD27, PPM1F, SLC44A2, FAM171A1, NRN1, CNNM3, SHC4, DQX1, ADGRF5, ZFC3H1, C21orf91, ADD3, RTN4, BNC2, GSPT1, APPL1, CEP83, OPN1MW2, RGS17, VLDLR, MED1, TBR1, ITPR1, DMXL1, SLC22A5, BMPR1B, CD2AP, STX5, SERTAD4, LHX1, ZNF280B, VAT1L, SH2D1A, SLITRK4, ADAMTS18, RNF43, ELAPOR2, PRRG3, PHIP, NADK2, ADAM18, FLOT1, SLC44A5, FAM91A1, RECK, WWC2, UBE2Q2, EVI5, LMTK2, IGF1R, CNTN1, IGDCC3, THBS2, CDH20, FRS2, RAPGEF5, PTPRG, CERS2, FOXN3, TNS3, MIGA1, RAB10, SLC23A2, SLC35G1, BAG4, FBXO27, SLC39A1, SESN3, ACTR2, FRMD5, NPTX1, ADCY6, TARBP1, RGS5, MAGI1, KDELR1, PURA, CLPTM1L, ELL, PPM1L, SETX, RAB2A, CADM2, REPS2, SCML4, SRSF6, HAS2, VAMP3, DIAPH3, PEDS1, ARF4, FOXO3, DCUN1D1, REV1, INTS6, CHIC1, EOMES, KTN1, MFSD6L, OTUD6B, TMEM198, SH3KBP1, EGR3, RNF208, UNC13C, BCL2L12, BOD1L1, WNT5A, ATP8A1, EDNRB, BNIP3, LRCH2, NUDT15, ZCCHC14, PPP3R1, SLCO3A1, SP3, CBFA2T3, PYGO2, WHR1, TRABD2B, PPP1R13L, MBNL2, HBEGF, SINHCAF, OPN1LW, FOXF2, GPR22, MFAP3, RASA1, FOXN2, UBASH3B, RNF222, OPN1MW, FNDC3B, TSNAX, NCKAP1, TMEM150C, GXYLT1, TENM4, CDV3, AEBP2, PRTG, SLC1A2, LIMS1, LPP, TAGLN3, SLC39A9, YWHAG, CAMTA1, ARHGEF3, CORO1C, BCL11A, MECOM, HDAC9, PCNX1, FAM168A, MSN, PRKAA2, SPIN1, USP6NL, USP13, TMEM145, DOCK1, CACNA2D1, HOOK3, TOB1, PREPL, DAZAP2, INSIG1, BRMS1L, DOCK9, MINDY3, MYO1D, SV2C, CNOT6, PC, MAP1B, PPIL1, PBX2, SPATA13, CHAMP1, MAK, DCUN1D3, HOXA9, PLPPR4, PRKCE, CREB1, JAZF1, NRCAM, ZFAND4, SERPINB2, CTTN, ARHGAP6, CHMP1A, SLC33A1, WASL, KIF19, KCNK9, MITF, SLC1A1, DSCAM, SMAD1, DENR, SLC25A46, GNAQ, PCDH8, TAF4B, RASA2, NEXMIF, CACNB4, CAMSAP2, SNX30, TAPT1, GRB2, RHOJ, NCALD, LGI1, SERINC5, CHMP2B, ELAVL4, PAFAH1B1, ADAM22, PRUNE2, MTSS1, ZCCHC3, ZFP36L1, NT5DC3, MAST4, CLOCK, MRTFB, STOX2, PDZD8, NUFIP2, B3GALT1, CHST1, CUL5, PCMTD1, FBXW7, TMEM50B

Column: 12885_2022_10007_MOESM9_ESM.xlsx-miR_DB_More_than_90_points-Gene_Symbol_4
Caption: Additional file 9
Genes (149): ZNF592, ING2, PURA, MOV10, SGK3, SATB1, CKAP4, SOCS2, JAG1, FBXL3, SORL1, UXS1, FBXO33, CBLIF, NFIA, SCLT1, GLCE, SUN2, KCNH7, FEM1C, RCOR1, KCND1, ZDHHC6, YIPF2, SLC16A7, NFATC3, GRB2, OSBPL6, MAP4K5, KCNA1, SPHK2, DMD, DNM3, PHF13, SOCS5, SLCO5A1, CLCN5, ANKRD29, DPY19L1, COL19A1, NFATC2, PDP2, ITSN2, SBNO2, BSN, LATS1, KLF5, PCLO, CCDC50, VWA5B2, DLG2, APP, GNAI3, GALNT7, ZCCHC14, TAF1, CACNB4, MORC3, CIB2, CMIP, MYCBP, CITED2, ITPR1, ANKRD40, PCDH7, ZNF704, TESK2, LRP12, PLCB1, HLCS, PRDM2, SLC4A4, RPL22, ACTN4, FAM168B, KCNQ4, NEUROD6, TTYH3, PTBP1, UNC5C, ZDHHC1, PTCH1, QKI, GRIK4, GAN, ROCK1, NPTN, OTUD4, ERO1B, ZFYVE9, TPCN1, BPTF, MDN1, KDSR, NAV2, APC, SERTAD2, NFIB, PIGA, GMCL1, UTRN, RYR3, RICTOR, ZNF521, ADO, DMXL2, AUTS2, C8orf44-SGK3, SNAI1, PLEKHA3, KCNA6, SMARCD2, KCTD6, MBTD1, NFIC, ARID1A, RABGAP1, CAP1, RPS6KA5, TP53INP1, TBC1D19, SPTY2D1, LDLR, GPR158, INHBB, WIPF1, TAGLN3, IFFO2, ANGPT1, RASL12, ADAM19, GFPT2, RAI14, USP28, FOXR2, CBFB, CUX1, NFE2L2, FBXO8, DCUN1D1, PCTP, SPTBN4, FRMD5, DENND1B, HEY2, SLC1A6, ADAM23, SPTSSB, LAMP1

Column: 12885_2022_10007_MOESM9_ESM.xlsx-miR_DB_More_than_90_points-Gene_Symbol_6; 12885_2022_10007_MOESM9_ESM.xlsx-miR_DB_More_than_90_points-Remove_duplicate_values
Caption: Additional file 9
Genes (1021): PLEKHA3, TESK2, NFE2L2, CAB39, LMTK1, OR10W1, ANKRD33B, XRN1, CALD1, NACC2, TET1, FAM227B, SLIT2, SLC2A3, SLC33A1, LIMS1, WDR82, TNS1, BNC2, CACNA2D2, ST6GALNAC3, MKRN1, BRMS1L, L3MBTL3, GNAI3, KLHL7, RASSF8, NUFIP2, PYGO2, RNF19A, SLC25A46, TAPT1, B4GAT1, KCNH7, MAK, TRAPPC8, ZNF827, MTMR3, WHR1, SAMTOR, ZC3H6, SORL1, SOCS2, RRM2, FYCO1, ANO6, PCDH8, APPL1, VAT1, PFKP, PRDM16, RGMB, OPN1LW, MPDZ, KDM7A, IRF9, RGPD1, PPFIA1, PHC3, CLIP4, SPOPL, COL19A1, MAP3K2, ERRFI1, AP1S2, KCND1, SOS1, SEMA6D, SLCO3A1, C21orf91, DNAJC16, STXBP5, ADIPOR2, NLGN2, PPIL1, SALL1, NPTX1, MED13, SSH2, NFIA, FEM1C, ADAMTS3, RB1CC1, ROCK1, GBP5, ARHGAP6, CDK17, AUTS2, ZCCHC3, KIAA1217, SHC4, USP31, PIK3AP1, KIF3B, ZC3H12C, PCLO, RASA2, MPRIP, APC, EDNRB, PLCB1, MYRIP, CDH20, AMER2, BBX, RANBP9, FOXR2, PRIMA1, CRKL, WWC2, PI4K2B, IGSF10, NFIC, DENR, ARF4, NFATC3, RYR3, EZH1, CNNM3, MECOM, MEX3D, MASTL, STOX2, REST, DUSP2, KDELR1, MOSMO, MFAP3, WIPF1, TRIP10, NCKAP1, RAB3C, PTPRZ1, RNF208, ZYG11B, CTDSP1, GRIK4, TBC1D20, ANKRD52, ADCY6, TNS3, SLC44A2, LRP12, MAPK7, GAN, TOB1, TSNAX, ABHD13, UBXN2A, FZD3, ZEB1, STK4, C8orf44-SGK3, BTBD10, RPS6KB1, ATP11C, LAPTM4A, MIEF1, SESN3, BNIP3, ANKIB1, LRP8, OSBPL10, MINDY2, DPY19L1, SRCIN1, HBEGF, NCKAP5, EBF3, N4BP1, CHST10, SLC16A9, SLC12A5, FBXO30, ZFYVE9, CHAMP1, KCNK9, PRKCE, CCDC50, SUSD5, ABCA1, MTSS1, CHN2, IFFO2, MOV10, LDLR, APP, CLIC4, LOX, FNDC3B, BMPR2, RAB22A, QKI, TMEM198, FHL1, HLCS, HS3ST5, NAV2, DTNA, PEX5L, CSRNP3, TP53INP1, GNAQ, LIMA1, CACNB4, POLK, VWA5B2, KLF5, FEZ2, ENTREP2, RASL12, MAP1B, TBC1D19, OTUD4, EPAS1, VASH2, RAI14, RORA, JAG1, AMFR, CDV3, CECR2, HBP1, TRPV6, FOXO1, SCLT1, AK3, SLITRK3, GFPT2, SMOC1, SGMS1, RND3, ZFAND4, STMND1, WNT16, E2F1, PRDM2, RAB27A, FOXJ3, CCDC177, CCND1, JAKMIP2, KPNB1, RUSC2, LRCH2, SLF2, FAT3, B4GALNT1, LDLRAP1, AP3S1, ATAD2, MBNL3, KIAA0513, KMT2A, CLASP1, PPP1R18, DOCK1, WIPI2, KCNQ4, DDAH1, PTGER3, NIN, PDS5B, GSPT1, TRAPPC14, ARHGAP12, GALNT7, EEIG1, RARG, PTPN21, FAM168B, FBXO48, MITF, PCDH15, MDN1, C5orf22, IPO7, RWDD4, ZFC3H1, DUSP1, FBXO27, HOXA9, PTHLH, PRTG, UBE2G1, RAB11FIP5, C2CD2, STK17B, CNOT4, EGR2, CENPQ, HAS2, CSMD3, TBR1, FAM219B, MCMBP, TMEM17, MAP4K5, MKNK2, MAP3K14, TMX4, BOD1L1, CMKLR1, ELAVL4, TCF7L2, SETX, EGLN1, PPP4R2, ENPP5, EPS8, SPEN, HPS5, SIN3B, LMTK2, PIK3C2A, NEDD1, USP46, NR2C2, SNAI2, OXSR1, SOX6, SUN2, POGLUT2, FAT2, TET3, SLC44A5, PTPMT1, CD2AP, PPP2R5E, HECTD2, CHRM2, CHIC1, AKTIP, SYNJ1, FBXW7, NCALD, SLC23A2, KCNA1, WDFY3, CERT1, CTTN, GPR137B, SSH1, ELL2, SLC17A7, REV1, IQSEC2, TOPORS, SLK, MFSD8, FAM117B, HEY2, LHX1, USP6NL, ZNF652, SINHCAF, STX5, ZFAND6, RAB5B, ARHGEF11, PRKACB, ZDHHC1, PSAT1, KCNK10, MGAT2, CBFB, PSMD11, URI1, FOXF1, LHFPL6, XKR8, INHBB, NUDT15, PDE8B, IGSF3, SLC1A1, LRRC55, RNF222, FSCN1, TFAP2A, SLC35G1, PRUNE2, DDHD1, ZNF711, GNB5, OCRL, DLC1, MORF4L1, ARHGEF3, ADAM19, LAMC1, KCNA6, LPGAT1, PPP1R15B, FOXG1, HMBOX1, SPTSSB, SACS, PRRG1, SETD9, NPTN, PDCD1LG2, VEGFA, RPS6KA5, ITSN2, PPP6C, ANKH, ZFYVE26, PAFAH1B1, SNX30, MORF4L2, PDZD8, JPT1, PLCB4, MTHFD2L, FBXL5, ZFAND5, SLAIN2, TMEM50B, RUNX3, SYDE1, ANKFY1, TM2D2, TRABD2B, ADGRF5, RALGPS1, ZNF367, ATL3, EMSY, AGO1, ABCD1, ARL2BP, RAPH1, PMAIP1, ITPR1, DEPTOR, DLG2, DENND5B, RNF128, FSD1L, DAZAP2, TENT4B, FRMD5, CLCN5, ZFTA, NEXMIF, ELAVL2, GPR158, SLC24A2, BAG4, ITGB8, EOMES, PPHLN1, CROT, GLIS3, GPR6, EIF5A2, RAB11FIP2, XKR4, DNAJC27, UEVLD, ARL5A, YWHAG, F3, SP3, RIC1, STRIP2, CIB2, MCFD2, INTS6, SEMA7A, DGKH, INO80D, FOXN3, FEM1B, SEC23A, CHMP1A, SUSD6, CBFA2T3, DYNC1LI2, DOCK9, BMPR1B, PREPL, CMIP, S100PBP, CREB1, TGM2, TENM4, TRIB3, SERINC5, CEP170B, RASD1, APCDD1, PKD2, PLOD2, MFAP3L, PPP3R1, ADAM23, PNPLA1, PPP1R9B, PC, FRS2, ARID4A, LPP, ANKRD27, TIAM1, TUT4, GPR137C, TXNIP, KDSR, RGL1, SCAI, MROH2A, DAB2, PCMTD1, PDP2, PTCH1, RAP2C, GPR63, SLC12A6, TAOK3, CMTR2, OCLN, PPM1E, BCL11A, FAM171A1, CLIP1, B3GLCT, ZFP91, ZC3H15, CORO1C, ELL, ZBTB4, USP25, CCNY, DPYSL5, CUL5, MYT1L, ARHGAP26, PRRG3, RASA1, FOXN2, ZFHX4, ANKRD40, KCNQ3, REEP1, CNOT6L, SLC4A4, FAM8A1, FOXQ1, ZNFX1, LBR, BRWD1, CD164, PPM1L, THAP1, AEBP2, BEST3, ITGA1, ADAM22, CHRDL1, NANOS1, ARMC8, ARID1A, LRCH1, MIGA1, NABP1, HIPK3, SH3BP5, RAPGEF5, PHF21B, OGT, NPAT, RNF2, MAPRE3, ZCCHC14, NR3C1, REEP3, RELL1, ADD3, USP13, NTF3, S1PR1, RAB11FIP1, ANKRD29, TMEM127, EVI5, VASH1, ZBTB7A, ZDHHC6, ATXN1L, STAG1, CUX1, ZFP36L1, MYCBP, VLDLR, PRR15, MAP4K4, FGD5, AAK1, PRKAR1A, ULK1, PCDH7, CLPTM1L, TMEM150C, SPAST, MTOR, MMD, KAT2B, FCHO2, PRRT3, ADO, TTYH3, VAT1L, SLC1A6, CCNG2, RTF1, SOCS5, ADK, YIPF4, ZHX1, FAM91A1, DENND10, KLF13, ZNF592, DIAPH3, LIMK1, THBS2, MED1, RAB21, GXYLT1, BTG3, TMEM47, DSCAM, ZNF704, ZEB2, ELAPOR2, AGO4, NRN1, KLHL2, KPNA2, ATP8A1, DMXL2, ARHGAP1, MBOAT2, RCOR1, TMEM170B, EPHA5, GAB1, RAB2A, SH2D1A, PTPN14, SLCO5A1, ZNF521, TMEM168, GABBR2, ADGRB3, MAP3K3, E2F5, SLC22A5, NRIP3, CHST1, KCNB1, L1CAM, FBXO33, RUFY2, RGS2, EPHA4, SPRED1, UBASH3B, OSBPL6, ZFX, CCNJ, ITGA4, PPP1R3B, SIKE1, GALNT2, RASL11B, ETV1, TAF4B, SERPINI1, SPAG9, SH3BGRL, CAMTA1, PGM2L1, KCTD2, MSH4, UNC13C, SLC16A7, NBR1, PPM1F, NFIB, CD69, PHYHIPL, PAK5, CBL, ERG, SERPINB2, ADGRL2, ADRA2C, RNF43, BRPF3, TRIM33, PRDM6, DQX1, PHF13, NRCAM, RHOJ, SULF1, JAZF1, HDAC9, ABCA2, ZBTB41, ANKRD17, USP3, IMMP2L, FRMD6, GIT2, ACTRT3, WASL, NAPEPLD, TNFRSF21, LASP1, KCTD6, ADAM18, CAMSAP2, EFCAB14, BICRAL, DESI1, COL25A1, BSN, KIF19, CITED2, KTN1, MAGI1, UNC5C, MED12L, PRKAA2, VSX1, PTPRG, TBC1D12, PDE3B, BAP1, WNT5A, SFXN1, SPRY3, CKAP4, KLHL34, CDYL, NFAT5, BCL11B, EPHA3, LATS1, PUM2, NR5A2, OVOL1, TRIM36, FOXF2, PRKG1, SNX16, ACTN4, CYRIB, TAC1, ZBTB35, CEP97, TMOD3, SCML4, CACNA2D1, TAF15, PPP1R13L, ZNF512B, MAP2, CCDC71L, CNOT6, OSTM1, LAMA3, TRIP11, RECK, SMAD1, PTBP1, XPR1, MAST4, RGS5, CNTN1, TRIM9, RRAGD, U2SURP, GLE1, HS2ST1, RNF139, SH3KBP1, HYCC2, EPHA7, TAGLN3, ELK3, UTRN, DEUP1, NT5DC3, KHDRBS1, SERTAD4, TMEM145, USP28, CERS2, ZNF800, PHACTR4, ATXN3, SAR1B, FLOT1, PHACTR3, PHIP, ANGPT1, LRIG1, PCNX1, ZBTB10, ATXN1, NPAS2, LRRC7, SLC35B4, ACSL4, TAF1, PURB, MEF2C, NEUROD6, PBX2, CSNK1G3, ADAM9, AGFG1, SPHK2, CEP83, UBE3C, LRRC8A, SALL3, MAP3K1, DNM3, ANKRD44, BNIP2, VAMP3, FN1, TBC1D9, KLHL28, NBEA, HEG1, DMXL1, ADAMTS18, JMJD1C, SNTB2, AGTPBP1, GRB2, LRP1B, DNAJB9, UBE2Q2, MBNL2, CBLIF, MYO1D, EGLN3, RASGRF2, SCAMP1, ING2, DMD, ZXDA, MINDY3, CEP120, FOXO3, SATB1, LGI1, DCUN1D3, FBXO8, SUCO, LAMP1, DNMT3B, GOLGA1, RICTOR, SGK3, ATG16L1, DOCK4, DNAJC3, OPN1MW2, ARMCX5-GPRASP2, PKD1, GLCE, MBTD1, SMARCD2, OPN1MW, PHTF2, ARPC5L, RAPGEF4, HOOK1, SESN1, RORC, BPTF, CHMP2B, REPS2, ALK, TARBP1, RTN4, ZNF280B, B3GALT1, SPTY2D1, MFSD6L, DRD1, DCUN1D1, HAPSTR1, SEMA4B, KDR, FJX1, MORC3, NOVA2, SPATA13, SLC2A14, FBXL3, FAM168A, LRP3, B3GNT2, PIK3CA, RBL2, GPRASP2, PPP4R3A, CTSK, ERO1B, SLC6A11, SPTBN4, UXS1, TNKS2, RPS6KA6, NTN4, PURA, BCL2L12, NIBAN1, TCAIM, ITPRIPL2, IGF1R, RPL22, ARID4B, NCOA2, SPIN1, RAB8B, SERTAD2, ARIH1, IGDCC3, CEP85L, SLC1A2, HSPA8, NAGK, HAUS8, SLC39A9, WASF3, NFATC2, NKIRAS1, GPR22, PTPN3, MRTFB, PTPN4, SBNO2, MSN, GOLGA7, BRWD3, WAPL, DENND1B, CFL2, CLOCK, JUN, HOOK3, FARP1, ZNF532, VANGL1, LMTK3, PIGA, AFF3, PABIR3, NRBP1, PCTP, SNAI1, PEDS1, YIPF2, CADM2, PHF20L1, INSIG1, BLCAP, TBK1, PALLD, TGFBR2, TBX18, SRSF6, OTUD6B, PLPPR4, TECTB, SLITRK4, CRYGS, RBSN, ACTR2, SGIP1, RGS17, ZBTB20, EGR3, RTKN2, DPYSL2, SV2C, RABGAP1, KMT2B, TPCN1, SLC40A1, SDC2, NCOA3, KCTD8, B3GALT2, ELMOD2, PTPRD, GPM6A, ELOC, SAMD12, ELK4, SSX2IP, CAPRIN2, CAP1, GMCL1, NEDD4L, SLC39A1, FGD4, AP2B1, NADK2, RAB10

Column: 12885_2022_10007_MOESM9_ESM.xlsx-targetscan_More_than_0_5_points-Unnamed_3
Caption: Additional file 9
Genes (44): PCGF5, PPP3R1, TLL1, ZFAND5, SH3KBP1, LIPG, SPIN1, WHR1, SPPL2A, PHF20L1, GPC3, COA4, DEPDC1, RAB10, PLPBP, TSKU, MAPK1IP1L, JMJD6, CACNB4, SERINC5, INSIG2, CHST10, LRRC7, SOX6, MSN, CHIC1, ATXN1, JAZF1, STK17A, CTDSP1, STMND1, KRAS, GCNT1, NOVA1, CDK18, NUP62CL, GINM1, PET117, MTSS1, DAB1, JMJD1C, CACNB1, UCK2, DLEU7

Column: 12885_2022_10007_MOESM9_ESM.xlsx-targetscan_More_than_0_5_points-Unnamed_6
Caption: Additional file 9
Genes (81): NUFIP1, PURA, AGO2, MAPK1IP1L, MCL1, C9orf40, KLF3, KLHL3, TBPL1, NFATC3, MIMS2, GFPT2, OSBPL6, ARF1, PEA15, TAGLN3, NFIA, CSNK1A1, TBC1D19, USP44, ING2, UBE2W, UBE2K, DSE, MFN1, CBFB, NFIB, ADO, DDIT4, LAMP1, SATB1, C6orf120, SPHK2, CNN3, NFE2L2, GXYLT2, KIF20A, SPRED1, CADM2, CIB2, NXNL2, CLCN5, MATN2, EPHA4, LRP12, KPNA5, EBF2, CFL2, WIPF1, PLEKHA3, SERTAD2, RPL22, MTMR12, VWA5B2, NFIC, KLF13, KDSR, MOV10, KCNQ4, ANGPT1, SYDE2, FBXO8, FAM168B, YIPF2, NPTN, LIMS1, NEUROD1, RCHY1, HEY2, KLF5, LZIC, FEM1C, PARD6B, PDP2, GALNT7, EIF1AX, KCND1, MYCBP, TGFBR2, PTPN14, ANKRD29

Column: 12885_2022_10007_MOESM9_ESM.xlsx-targetscan_More_than_0_5_points-Unnamed_9
Caption: Additional file 9
Genes (153): RARG, CD164, ARHGEF3, SLC35G1, MAP2K6, PREPL, SESN3, CCDC92, CREB3L1, WIPI2, ABHD13, HAS2, EIF5, TRIM52, PCDH8, KTN1, RAB10, CFL1, FLOT1, GLRX2, SLC39A9, RNF208, RGS5, RNF222, HOXA9, PPP1R1C, SETD7, VAMP3, LPP, CHMP2B, CYB5B, CADM2, TPD52, PRKAR1A, QKI, JMJD1C, TNFAIP8, SH3BGRL2, ADK, TECTB, SELENOI, SV2C, FZD3, SLC33A1, ADRA2C, CACNB4, MTSS1, PPIL1, MAPK1IP1L, ACTR2, SLC2A8, ZFAND4, PTCHD1, ARF4, SYNCRIP, SGMS2, EBF3, RNF152, CBFA2T3, BCL2L12, LIMS1, DCUN1D3, TRIQK, AK3, NCALD, CHIC1, FRS2, PCMT1, NUDT3, CORO1C, SH3BGRL, NUP37, PCNX1, PRAF2, MBNL2, PTAR1, RAPGEF5, KCNJ6, DR1, FBXO27, PLCE1, PRKACB, JAZF1, SC5D, USP13, SPIN1, KLHL31, TMEM50B, CD47, SOX6, TTC39A, CTTN, SCML4, SPIN3, DCUN1D1, CDC73, ARCN1, SNX30, SP3, RAB6B, ADCY6, STK17A, PPM1L, UNC13C, SDC2, OTUD6B, PALLD, RGS17, ARHGEF12, MRTFB, WHR1, LRCH2, BOD1L2, PBX2, NPTX1, PEG10, LHX1, SLFN12, RPS6KA6, SPPL2A, PAIP2, AGMAT, NABP1, FOXF2, NRN1, MITF, RASA1, GLB1L, HIF1AN, RAPGEF4, MINDY3, CAMK2N1, LSM14A, HBEGF, ATF7IP, SMIM13, EDNRB, RAB2A, BCL10, EPAS1, RAC1, VAT1L, ELMO1, H6PD, BMPR1B, MFAP3, TAF15, DOK4, ZFP36L1, TMEM218, GABRB1, ABHD17B, SLC30A7

Column: 12885_2022_10007_MOESM9_ESM.xlsx-targetscan_More_than_0_5_points-Unnamed_15
Caption: Additional file 9
Genes (167): ABI3, CLIP3, C18orf32, MAPRE3, SYT3, LAMC2, SSBP3, SYNGR1, EPOR, FLYWCH2, CAMK2N2, NCAM1, CDC42EP2, NATD1, KLHL17, CSRP1, DNAAF8, FAM174B, ARHGDIG, ZNF831, TTLL4, DNAJC5, SERPINA9, LY9, WFDC12, CABP4, SPSB1, FSCB, C19orf38, HRCT1, PLEKHB1, FCAMR, SLC39A2, KCNK6, TMEM250, SH3GL1, TSPAN18, FAM174C, DGCR2, SMCO4, ABHD14B, TMIGD2, CAPS, NKD1, TEX19, MRNIP, HSPBP1, TMEM242, IL27RA, SUSD2, RPL17-C18orf32, SLC25A47, AIF1L, CD3E, ZNF737, ACP4, PPIL2, MPP1, GRN, LRRC3, SNAI1, SPRED3, LTB, TAMALIN, FBF1, LIMD2, IGF2, SHANK3, TMSB10, PTPN18, BHLHA15, ARSL, ESPN, CCDC24, TAB1, PLTP, POMGNT1, PAK4, CEL, MGAM, LENEP, DNAI1, DMPK, KCNJ5, HAO2, C16orf54, SNAP47, PDE6G, ATG2A, FDX2, EIF4EBP1, CD2BP2, CSNK1D, AGO2, KNDC1, MAZ, CORO6, LY6G5C, ABHD17A, CDHR1, KIRREL1, PRDM7, RAD23A, PRDM16, NPRL3, VPS36, TAF10, TUBB4A, MEIS2, RHOBTB3, GNG7, SUSD3, CTRC, PSMA5, PARP6, GPC2, MYL9, TREM1, VILL, BATF, SPEM2, BLOC1S4, RAB24, GPAA1, SYNGR2, GUCD1, DLX3, LYRM4, TNS4, TPM3, DRD2, LIG1, XIRP1, TMEM134, AMH, RGL3, RAP1GAP2, MYH14, DERL3, NUDT14, S100A7A, BMF, LILRA6, DUXA, RBL1, CLDN8, CREB3L3, ABCF3, LILRB1, TRAPPC2L, FAM219B, HIF3A, BMP1, STC1, ADAMTS14, HCN4, SPMIP5, LILRB4, SCAND1, PXT1, SIRPA, TSPAN31, CDH22, STX10, NAGS, MICOS13, KCTD10

Column: 12885_2022_10007_MOESM9_ESM.xlsx-targetscan_More_than_0_5_points-Unnamed_18
Caption: Additional file 9
Genes (431): DOK4, EBF2, LHX1, PALLD, MATN2, SLC39A2, LRRC7, SPRED3, NOVA1, DCUN1D1, ESPN, ABHD17B, CD164, MIMS2, SLC33A1, KCNJ6, RPL22, SATB1, JAZF1, KCNQ4, VILL, ACTR2, CACNB1, PCDH8, AK3, SNX30, XIRP1, CDC42EP2, TRAPPC2L, LILRA6, TMEM250, SLC35G1, SH3KBP1, CAPS, NATD1, PDP2, PCGF5, RCHY1, KDSR, MFAP3, RNF222, ANKRD29, JMJD6, LAMP1, CAMK2N1, CDC73, TMSB10, KLF3, PLTP, BLOC1S4, HIF1AN, ATF7IP, PXT1, KLHL3, SHANK3, NCALD, ABCF3, H6PD, TSKU, SUSD2, AGO2, FAM168B, MYCBP, TTLL4, NFE2L2, GUCD1, RAD23A, ELMO1, VWA5B2, KPNA5, GNG7, DAB1, KLHL17, RASA1, EIF1AX, GPC2, SCAND1, EBF3, LIPG, LIMS1, ADRA2C, ADO, CYB5B, CIB2, HIF3A, NRN1, PPIL2, HRCT1, LY6G5C, EIF5, CNN3, RBL1, PCNX1, SPRED1, LRRC3, RGS5, QKI, ABI3, TREM1, NFIB, ATXN1, DLX3, SLC25A47, ARHGEF12, CHIC1, PURA, HAO2, GCNT1, TMIGD2, CD2BP2, OTUD6B, ZFAND5, AIF1L, TECTB, CD47, PCMT1, NPTX1, NABP1, RAPGEF4, EIF4EBP1, SELENOI, BHLHA15, PBX2, MAZ, MAPK1IP1L, DSE, STX10, FRS2, MICOS13, TBC1D19, SYNGR1, CDHR1, ZNF831, PAK4, C19orf38, TNS4, SNAI1, PPIL1, DEPDC1, CABP4, RPS6KA6, TNFAIP8, SC5D, KCNK6, VPS36, FBXO27, C9orf40, LILRB1, WHR1, PSMA5, CAMK2N2, GXYLT2, LRP12, PARD6B, MPP1, LRCH2, TPD52, TSPAN18, NCAM1, ANGPT1, VAT1L, RAB24, SP3, LTB, NPTN, PRDM16, CTDSP1, SH3BGRL, ARSL, STC1, MCL1, BCL10, MTMR12, TMEM134, PTAR1, FAM174C, CSNK1D, TAB1, BMF, MAPRE3, CEL, TGFBR2, GRN, MGAM, MTSS1, DNAI1, PTPN14, HAS2, KRAS, EDNRB, GPAA1, TLL1, DR1, BMPR1B, RNF152, DDIT4, LENEP, KLF13, LAMC2, PTPN18, LIG1, PRAF2, KCND1, MBNL2, FOXF2, APOO, CTRC, BATF, TSPAN31, USP13, SERTAD2, PDE6G, JMJD1C, TAGLN3, MSN, SV2C, SPIN3, TMEM218, BMP1, DRD2, CHMP2B, DNAAF8, UCK2, ADK, ATG2A, CLIP3, SMIM13, SIRPA, CDK18, RGL3, ABHD14B, SDC2, TRIM52, TAMALIN, DUXA, RAPGEF5, POMGNT1, DLEU7, TUBB4A, HOXA9, GFPT2, LSM14A, GINM1, TBPL1, CFL2, SH3GL1, WFDC12, KNDC1, TPM3, CORO6, CADM2, TAF10, NUDT3, ZNF737, CCDC24, CHST10, PLPBP, SPHK2, CSRP1, KTN1, MEIS2, NUDT14, SPSB1, ACP4, INSIG2, PAIP2, PRKAR1A, ARF4, PPP3R1, PLEKHA3, VAMP3, SGMS2, NUFIP1, RAB6B, PHF20L1, RARG, GLB1L, KLF5, IGF2, FSCB, CLCN5, AGMAT, SETD7, NAGS, FZD3, FBXO8, SYDE2, USP44, KCNJ5, SERPINA9, WIPF1, PARP6, STMND1, EPAS1, KIRREL1, SOX6, CREB3L3, PREPL, WIPI2, CBFA2T3, C18orf32, CORO1C, NFIA, SYNCRIP, SLC2A8, DCUN1D3, RAP1GAP2, YIPF2, LPP, TMEM242, LZIC, CREB3L1, CLDN8, MYL9, MRTFB, SLFN12, TAF15, TRIQK, NFIC, BCL2L12, SLC39A9, UBE2K, CBFB, FAM219B, LY9, MFN1, TMEM50B, CD3E, PPM1L, HEY2, RGS17, SSBP3, ABHD13, LYRM4, C6orf120, AMH, GABRB1, PLCE1, GPC3, RAC1, PEA15, RAB10, CCDC92, SCML4, GLRX2, NUP62CL, FCAMR, CSNK1A1, SERINC5, IL27RA, SNAP47, ZFP36L1, CFL1, EPHA4, UBE2W, PRDM7, LILRB4, MAP2K6, NFATC3, PPP1R1C, BOD1L2, MRNIP, COA4, HBEGF, KCTD10, NUP37, HCN4, RHOBTB3, CACNB4, CDH22, FBF1, SPPL2A, MYH14, RAB2A, RPL17-C18orf32, ABHD17A, C16orf54, SPMIP5, PTCHD1, ZFAND4, DMPK, ADCY6, SH3BGRL2, S100A7A, HSPBP1, DERL3, UNC13C, RNF208, ENPP5, DGCR2, SPIN1, ARHGEF3, ARCN1, SUSD3, LIMD2, TEX19, PEG10, ARHGDIG, MINDY3, SPEM2, PRKACB, SMCO4, KIF20A, STK17A, NPRL3, ADAMTS14, FAM174B, FEM1C, GALNT7, SESN3, MOV10, TTC39A, SLC30A7, KLHL31, FLOT1, DNAJC5, PLEKHB1, EPOR, ARF1, NEUROD1, NXNL2, ING2, FLYWCH2, OSBPL6, SYT3, CTTN, NKD1, MITF, PET117, FDX2, SYNGR2

Column: 12885_2022_10007_MOESM9_ESM.xlsx-lncar-Unnamed_1
Caption: Additional file 9
Genes (95): SHOX2, TBC1D12, GGH, CDC5L, SNCA, MAD2L1, OTULINL, ARID3A, ADK, LRP2, BUB1B, UNC13A, TMEFF1, FECH, ADSS2, FGF5, POLR2K, NF1, MTERF1, SNX13, CEP104, HGF, MDM4, AAK1, RUNX1T1, TERF1, PTHLH, ABHD3, TPD52L1, YLPM1, CDK1, MAGEB2, FAM13C, NEU3, PLCB4, DBF4, ABCB10, SYN2, TGFBR1, MAN1A1, TTK, MDM2, TFAM, FZD5, PHACTR2, DSC3, WIPF1, TJP1, SLC25A24, TRPC3, PLXDC2, ASB9, ITGB8, POLR3F, HDGFL3, BUB1, PIGK, CDC6, CCR6, DLGAP5, ALG13, EREG, ENOX2, PKNOX1, KDM4C, FRMPD4, PMAIP1, ERCC6, CPSF6, MSANTD3-TMEFF1, SLC12A3, MYBL1, SOX11, TMPO, POFUT1, MGAT2, PPFIBP1, ZNF623, RFC3, MON2, MED14, DISC1, DFFB, PHTF2, ABCD2, CASP2, HMMR, BRCA2, PTPN2, ZNF804A, HOXA1, AHCTF1, ATXN3, SCAI, KIF14

Column: 12885_2022_10007_MOESM9_ESM.xlsx-lncar-Unnamed_4
Caption: Additional file 9
Genes (61): AAK1, PLXDC2, ADSS2, PKNOX1, TRPC3, HDGFL3, SOX11, SNX13, MGAT2, NF1, TPD52L1, KIF14, RUNX1T1, DLGAP5, MYBL1, SNCA, ALG13, FGF5, TJP1, DSC3, MON2, CPSF6, FZD5, SLC25A24, TFAM, MDM4, BUB1, TMPO, ATXN3, TERF1, MSANTD3, PLCB4, ITGB8, AHCTF1, ASB9, PMAIP1, CASP2, RFC3, ABCD2, PTHLH, ABHD3, PHTF2, MDM2, DFFB, PTPN2, BRCA2, MED14, WIPF1, ABCB10, TMEFF1, SHOX2, POLR3F, TBC1D12, PIGK, SLC12A3, MSANTD3-TMEFF1, ADK, EREG, HMMR, TGFBR1, POFUT1

Column: 12885_2022_10007_MOESM9_ESM.xlsx-TF-Unnamed_0
Caption: Additional file 9
Genes (9): ZNF24, ZNF460, KLF4, RREB1, ZNF135, ZNF740, KLF15, ZNF148, ZNF384

Column: 12885_2022_10007_MOESM9_ESM.xlsx-Prediction_of_PCS151_on_LNCAR_w-lncRNA-mRNA_relation
Caption: Additional file 9
Genes (198): SLCO1B1, IFNA2, HTR1E, MSX2, GK3, ASB9, ADK, KIAA0408, PCBP1, CPN2, SLC25A24, SNCA, TRPC3, ITGB8, NCF2, FUS, BAG1, SYN2, HSD3B2, HNRNPM, PSMD4, ZIC1, IFNA17, BUB1B, MAGEA8, TERF1, ADAMDEC1, RAG2, CDC5L, SCAI, RFC3, SNX13, DSC3, HDGFL3, PPFIBP1, HSP90AB1, CASP2, MGAT2, ALAS1, MAD2L1, PLCB4, GPLD1, ACSM2A, ENOX2, XRCC2, CRIPTO, OR2H1, FKBP6, PHTF2, POU4F2, PHACTR2, NLRP3, WDHD1, KDM4C, GNRHR, PLA2R1, BUB1, RUNX1T1, SAFB, CFHR4, EREG, SLC18A1, TPH1, ABCD2, DCT, SLC12A3, FLT3, SPP2, AADAC, HGF, HTR2C, BRCA2, RYR2, EWSR1, SUPT4H1, UNC13A, G6PC1, GAS2, HMMR, LDHC, SOX30, TGFBR1, STXBP5L, CTSE, HSF2BP, FAM13C, FSHR, ATXN3, ANKRD34C, UBXN1, MAGEC1, MDM2, HOXA1, DDX19B, TTK, CD40LG, ALG13, CCR6, PIGK, RNF114, TFAM, ADGRL3, AAK1, FRMPD4, TXK, NPY5R, MCF2, LGI1, CDK1, MYBL1, PLXDC2, ZNF623, TJP1, IFNA16, YLPM1, CFDP1, IL18R1, CPSF6, MCF2L2, CCDC85B, ALB, DFFB, RGS13, ADAM21, PMAIP1, NF1, DBF4, TBC1D12, CDH8, MTMR7, POFUT1, ADSS2, CYP3A7, CFHR2, SLITRK2, PTPN2, TMEFF1, SYCP1, POLE2, KIF14, APOH, ERCC6, COLEC10, PGBD5, TPD52L1, ABHD3, PTHLH, CYLC2, FZD5, ARID3A, NPHP1, FGF5, DSG3, PPP2R2B, RGS7, ZNF804A, AHCTF1, IFNA7, GABRB1, IAPP, GGH, WIPF1, MON2, POLR3F, DDX23, CEP152, RASGRF1, MBL2, FECH, DISC1, CSN2, NPY1R, MSANTD3-TMEFF1, LRP2, SHOX2, BEAN1, NEU3, ABCB10, POLR2K, SULT2A1, MDM4, CEP104, DLGAP5, MTCL3, CNGA1, CDC6, MAGEB2, PKNOX1, MAN1A1, MED14, OTULINL, GAD2, SOX11, TMPO, MTERF1, VTI1B, GRIK1, MSR1

Column: 12885_2022_10007_MOESM9_ESM.xlsx-miR_Targescan-ENPP5
Caption: Additional file 9
Genes (151): ANGPT1, HOXA9, PDP2, NABP1, SOX6, WIPF1, EPHA4, ACTR2, CTDSP1, KDSR, RNF222, FEM1C, PPM1L, BMPR1B, SDC2, ZFAND4, MSN, LIMS1, VAMP3, PLEKHA3, KCNQ4, CHIC1, PRDM16, LRP12, PBX2, ING2, ATXN1, CBFA2T3, NPTN, FAM168B, SLC33A1, KTN1, FOXF2, RGS17, LRRC7, GFPT2, RPL22, SERTAD2, HAS2, MOV10, RNF208, FRS2, NRN1, RAB2A, LPP, PPP3R1, QKI, WHR1, LRCH2, SLC39A9, CADM2, ARHGEF3, TECTB, VAT1L, SH3KBP1, CTTN, ARF4, FBXO8, EPAS1, RAPGEF4, SNAI1, RGS5, VWA5B2, SCML4, TAGLN3, ABHD13, MTSS1, FAM219B, PTPN14, MAPRE3, JAZF1, CACNB4, ADK, CD164, MITF, RAPGEF5, SP3, MYCBP, USP13, RPS6KA6, KLF13, YIPF2, OTUD6B, EDNRB, ZFAND5, HBEGF, SESN3, SLC35G1, SNX30, CHST10, LAMP1, RARG, LHX1, NFIC, SPIN1, FBXO27, SPRED1, NFIA, MFAP3, TGFBR2, CBFB, ADO, MBNL2, DCUN1D3, GALNT7, SERINC5, KCND1, CHMP2B, EBF3, PHF20L1, DCUN1D1, PURA, BCL2L12, ZFP36L1, PRKAR1A, CLCN5, HEY2, OSBPL6, RAB10, KLF5, PALLD, NFIB, PRKACB, FLOT1, SATB1, AK3, NPTX1, TAF15, STMND1, TMEM50B, CIB2, CFL2, NFATC3, SV2C, NCALD, ANKRD29, UNC13C, ADCY6, SH3BGRL, TBC1D19, NFE2L2, ADRA2C, JMJD1C, PREPL, RASA1, FZD3, PCDH8, PPIL1, WIPI2, SPHK2, CORO1C
